Paper: PMC10816209
Gene lists read by software from the paper's tables and supplementary files (Rummagene). Names were converted to human gene symbols, whatever the organism studied; row order is not kept.

Column: ijms-25-01347.nxml-Table_4-Abbreviation
Genes (8): CSF3 HGF IL10 IL17A IL4 IL6 KITLG TNFSF10
